Gene lists read by software from the paper's tables and supplementary files (Rummagene). Names were converted to human gene symbols, whatever the organism studied; row order is not kept.

Genes (7): STAT1, LMAN1, MTDH, CYP27B1, TPD52, EPN3, TXNDC12
Column: oncotarget-07-72084.nxml--common_target
Caption: Downregulated genes by si-MTDH in “Endcytosis pathway”siRNA2EPN3SMURF1ITCHAP2B1GIT2SH3GLB1IQSEC1GRK5

Genes (8): GRK5, SMURF1, GIT2, AP2B1, EPN3, ITCH, IQSEC1, SH3GLB1
Column: oncotarget-07-72084.nxml--Gene_symbol
Caption: Downregulated genes by si-MTDH in “Endcytosis pathway”siRNA2EPN3SMURF1ITCHAP2B1GIT2SH3GLB1IQSEC1GRK5

Genes (65): TMEM225B, ATXN3, TMPRSS4, CD109, MTDH, HPRT1, RPN2, TAP2, CDK1, HPS6, BOLA3, PSAT1, MEGF8, RAB31, HLA-DRA, HSPA1A, CCN5, RPSA2, APLP2, RASA4, ZNF500, NFE2, DEFB4A, COL13A1, SRXN1, DENND10, GMPR2, SPOCD1, PHGDH, NRP1, CCDC6, ABCC3, HLA-DMB, STC2, TKFC, SLPI, S100A8, CFB, CATSPER2, TRIB3, RCAN1, ADGRF1, UCN, SERPINA5, CIT, IL1B, ZNF837, SMARCD3, CLMN, UVSSA, SAA2, S100A2, MC1R, SCARB2, MT1B, ZNF75A, AKR1C1, PLAU, PGK1, CDK19, THBD, HLA-DRB5, LRG1, PNPLA7, LEMD1
Column: oncotarget-07-72084-s002.docx-0-Supplementary_Table1A_Downregulated_genes_by_si-MTDH_si-MTDH-1_in_EBC-1_cells_1
Caption: were reduced in si-MTDH transfected cells. Downregulated genes (top 40 genes) were listed in **Supplementary Tables S1A and S1B**

Paper: PMC5342147
